Source: Rummagene, which extracts columns of genes from supplementary tables. Genes are given as human symbols even where the study used another organism, and not in the table's order.

Genes (55): AKT1, AR, BAG1, BUB1B-PAK6, CARM1, CCND1, CDKN1A, CREB1, CREBBP, CTNNB1, DAXX, DSTN, EGFR, EP300, ETV5, FHL2, FKBP4, FLNA, FOXO1, GSK3B, HDAC1, JUN, KAT5, KAT7, KDM1A, KLK3, LIMK2, MDM2, NCOA2, PAK6, PARK7, PATZ1, PIAS3, PIAS4, PIK3R1, PIK3R2, PRDX1, PSMC3IP, PTEN, PTK2, RAC1, RACK1, RAD9A, RAN, RB1, RHOA, RHOB, SIN3A, SIRT1, SMAD3, SMAD4, STUB1, TLE5, ZMIZ1, ZNF318
Column: 41598_2022_Article_25231.pdf-1-Gene_symbol

Genes (35): BMF, BRCA1, CALR, CAV1, CCNE1, CDC42, EFCAB6, KAT2B, NCOA1, NCOA3, NCOA4, NCOR1, NCOR2, NR0B2, NR2C2, PIAS1, PIAS2, PLPP1, RELA, RLN1, RNF14, RNF4, RNF6, ROCK1, ROCK2, RUNX2, SMARCE1, SP1, SRC, STAT3, SUMO1, TGFB1I1, TGIF1, UBE2I, UBE3A
Column: 41598_2022_Article_25231.pdf-3-Gene_symbol

Paper: PMC9712677
